Paper: PMC9513235
Source: Rummagene, which extracts columns of genes from supplementary tables. Genes are given as human symbols even where the study used another organism, and not in the table's order.

Column: Table1.docx-0-Gene_Symbol
Caption: Click here for additional data file
Genes (122): SLC6A9, FMNL2, SLCO4A1, GEM, HERPUD1, SGIP1, FBXW10, HS3ST3A1, HRK, FAM222A, HEY1, JDP2, SRGAP1, SRSF6, SLCO5A1, MAF, FRMD5, E2F7, CDC6, RASEF, DUSP10, DNAJA1, MMP16, ESM1, NR4A2, TRAF1, DDX17, ITGA2, TMEM170A, HRH1, FAM167B, PAXBP1, SGK1, SLC8A2, SOX11, TRIB1, BANP, ITPRIPL2, RALA, LUC7L, HEXIM1, NXF1, MGA, C3orf52, XAF1, FAM180A, ZNF460, SLC33A1, SAMD1, C9orf152, RPP25, KLKB1, DYRK3, SMAD7, SPEN, DKK1, ABCC5, KCNJ15, DNER, SYT14, F2RL1, NRROS, EID3, DNAJB1, PRPF38B, CAVIN4, HSPH1, CASP12, LRRC8C, MSH4, HSPE1-MOB4, ZBTB2, KLHL21, THAP2, LSMEM1, C9, LDLRAD4, SOX4, MLKL, C11orf96, SPTBN5, PM20D2, QRICH2, BHLHE40, H4C8, IRF2BP2, CELF6, RET, RGS17, TMEM233, GPR180, PMEPA1, IL11, RNF144A, CCIN, ZBTB1, ZNF326, LONRF3, MEX3B, MEDAG, FREY1, DHX34, SFPQ, HSPB8, RSRP1, HSPA5, HSPA1B, ATP6V1C2, FZD4, WHRN, SKIL, H3C4, GRIP2, HES1, CHORDC1, RBM14, POLR1G, SPHK1, RSPO3, FZD8, DNAJB9, MX2

Column: Table1.docx-1-Gene_Symbol
Caption: Click here for additional data file
Genes (52): ETNK2, HRCT1, ACADS, CFAP263, CPT2, SLC16A14, GGACT, DRC2, FLT3LG, EVI5L, SEMA4G, ALDH3B1, IRAG1, DDB2, PLCD1, RIPOR2, TXNRD3, BBS4, OSCP1, PEX11B, VCAM1, RAB42, EFS, KRT19, CLDN11, ALDH3A1, NYNRIN, GCNT1, SLC7A14, NMT2, HYAL1, ARFGAP2, ARMCX5, ECHDC3, ALKBH3, MAP3K6, MPI, BTN2A2, DNAJB5, IDH2, CRAT, CCL2, CEBPD, PIK3IP1, GMNC, FECH, H1-10, CHAF1B, PLIN4, SLC2A12, SNAPC2, ESPNL

Column: fcell-10-874828.nxml--Gene_symbol
Caption: satellite and protein involved in microtubule organization and stabilization, respectively, were the most downregulated (**Table 7**)  Top 20 downregulated cellular proteinsCCDC113CCDC170RASSF3CASP8AP2SYNE2DOCK2LRRC7HYDINNDE1MYH4NRXN3ZNF207KEAP1CHD8FSHRAP3M2PMM2PCBP3ATG13TMEM132B
Genes (20): ATG13, RASSF3, CHD8, DOCK2, KEAP1, PCBP3, AP3M2, CASP8AP2, PMM2, LRRC7, SYNE2, ZNF207, MYH4, TMEM132B, HYDIN, NRXN3, CFAP263, CCDC170, FSHR, NDE1
